Paper: PMC8242032
Gene lists read by software from the paper's tables and supplementary files (Rummagene). Names were converted to human gene symbols, whatever the organism studied; row order is not kept.

Column: 41467_2021_24298_MOESM3_ESM.xlsx-Supplementary_Figure_2b-1-Unnamed_6
Genes (2325): MYH9, PPIL4, IPO7, HDLBP, FBXO22, YARS2, CKAP2, RACK1, RPAP2, RPIA, TUBB6, CRKL, ATP6V1C1, DCAF1, DDX56, LRBA, MYCBP2, EIF2S1, ASCC1, PPP5C, SCYL1, AP2M1, PHPT1, NDUFA8, RPL24, SARM1, U2SURP, CSTF1, PPP6R3, ABCF1, COPS4, NUP205, SUPT16H, PPM1F, SEC31A, ABHD14B, SLC25A13, DAP3, YTHDF2, HADHA, WRNIP1, ELOB, PSIP1, FH, TTK, PMPCB, MDC1, TUSC1, PPOX, SLC25A4, UBAP2L, GNL3, ATAD3A, SERPINB1, HNRNPUL1, MYO6, TUBA1A, POLR1C, MSH2, ZNF512, SCAF1, MRPL14, CTPS1, AURKB, GTF2I, BPGM, MAP7, CCDC93, LSM3, GSPT1, THYN1, ADD1, SMU1, FLOT1, MCM2, ATP6V0A1, PYM1, VPS11, KLC1, TSR1, RAPGEF6, REXO4, ERCC4, HACL2, TBC1D15, TGS1, OPA1, GTF3C4, PSMC3, AIP, THAP12, VBP1, PSMA6, GPATCH4, USP11, SF3B4, RBM10, FASN, TERF2, BAG5, ACAA2, EWSR1, MRPS14, WASHC4, CLTCL1, SLAIN1, HP1BP3, NAA15, SDF4, CACTIN, GET3, VPS52, ECHS1, HSD17B11, PDCD11, DDX19A, PTGES2, CSRP2, PRMT5, MRPS18B, DCTN4, UBXN4, BUB3, RANGAP1, TUBGCP2, ALDH2, PSMD12, GSK3A, MRPS28, GNA11, DNAJC11, VPS50, WDR43, GTPBP4, KIF5B, ABT1, CDK4, VAMP7, IARS1, ACADM, RAD51C, PDIA6, DHX16, CALU, HSP90B1, ACTR1B, HIBCH, PRDX1, TPP2, EIF6, PITRM1, NCBP3, PPWD1, ATXN2L, EIF3D, ATAD1, SRP72, DSTN, ZC3H7B, TDRD3, SRSF7, PSAT1, OSBPL3, RPL28, RANBP9, HERC2, RHOT2, THNSL1, TRAP1, GCN1, TCEA1, MTMR1, GSTO1, ESYT1, ATP13A1, ILK, WDR6, ARHGAP17, CMPK1, UQCRC1, WDR48, AP3B1, TARS2, NDUFB10, CARS1, CAND2, CIT, COPB1, TP53BP2, DIDO1, COX5B, HK1, PARK7, HADH, PARS2, PALD1, GMPS, UFSP2, SLU7, AFG3L2, RACGAP1, SPTY2D1, TAMM41, CEBPZ, PRRC1, RBM14, LLPH, RBBP4, PRDX3, XRCC6, NCKAP1, ZNF24, RBM33, PPP1CA, ATAD3B, NUP188, CCDC86, NAXE, PSMC5, DNAJC21, PYCR3, DCTPP1, COPZ1, UTRN, ABCF2, AKAP1, POLR1G, MAP7D3, RUVBL2, CIRSR, CLASP2, ALYREF, MAT2A, ZBTB11, FIP1L1, SPG21, MAP4, RIPK1, CHAF1B, CUL1, FLNC, HBS1L, PHACTR4, RBM15, HNRNPR, ACLY, ELAVL1, CAPZA2, RPL36AL, XAB2, EIF5B, PRPF19, DAZAP1, SBNO1, DHX37, HTT, RFC2, PNPLA6, ABCF3, DHRS7B, MLST8, POLDIP2, SNW1, RRM2B, BMS1, PHB2, AP2B1, JMJD6, PRRC2B, NLN, GRHPR, PPIB, HSD17B12, NUP133, KIF23, PTPN9, SRP68, SDHA, SRBD1, CHTF18, PSMD8, PDHA1, ISOC1, IRAK1, DCTN2, COX6A1, EIF4B, PTPN1, SAE1, IDH3G, PSMD14, CDIPT, TOMM70, GEMIN5, GALK1, GTPBP1, DKC1, MPP2, RAB3GAP1, WDR37, PRMT3, PUM1, GATAD2B, PCBP1, PUS7, RFC4, CAPN1, ACAD9, NDUFS3, PICALM, MAP3K4, RPS15A, EXOSC9, ZNF48, DLST, LLGL1, ISOC2, PSMD7, PRDX4, RPL11, IQGAP2, RBM28, C11orf98, TALDO1, ARHGAP19, DTNBP1, CERS6, FNBP4, DFFB, GNPAT, SON, TMED10, EXOSC7, ALMS1, PNPT1, STT3B, DLD, THUMPD3, CFAP20, PRRC2C, DIMT1, SLC25A12, SPATS2, PTBP1, DRG2, WDR4, EIF2B5, DCK, CLTC, TARS1, RBM6, NUP62, TFRC, CAD, GNL2, UBLCP1, ELP3, MARK1, LSM14B, NOP53, LRRC47, RPL26L1, CCT4, SNRPD1, EEF1D, IGF2BP1, RPS9, NDUFS2, TPI1, GTF2F1, EPPK1, DDAH1, FKBP8, SNTB2, DDX52, HNRNPD, YBX3, MTREX, CHCHD3, ARPC1A, LSM4, CHEK1, GINS1, POLE, HMMR, RBM5, GNAS, PRPF39, ZC3HAV1, PRPF3, SNRNP70, ERO1A, PSMB5, SMC1A, RNF168, CCNT1, TOP2A, ALDH3A2, FANCI, UROD, EMC2, PGLS, STAU2, LDHA, NUDC, MAPRE2, CAPZA1, MTOR, NDUFV1, STRN4, RPL13, DNAJB1, RBM3, CAMSAP3, PGK1, TUT7, NHSL3, SREK1, PATZ1, DHX30, KIFC1, SEC61A1, NUP85, C1orf35, WDR5, RPL21, IGF2BP2, BCR, USP24, PKN2, MAPRE1, RPL34, RPS6KA3, RDH11, XPO1, UBTF, DIAPH3, BUD23, HAUS6, ORC3, RPF1, SLBP, RPP25, OTUD4, THRAP3, RPL8, POLR3B, WDR55, FAR1, ZNF787, CYP51A1, FARSA, TRA2A, ATP5F1C, GOT1, TCOF1, EBNA1BP2, VARS1, CYB5R3, TNFAIP2, IQGAP1, NVL, TCERG1, KDM3B, TXNDC17, SMC4, TKT, NDUFV2, COPG1, SFXN4, POLD2, DPYSL4, SMARCA5, RPS11, AIMP2, KIF1A, CIP2A, NAA35, SUCLA2, DNMT1, SLX9, FAM133B, EXOSC6, MAP2K1, MAPK1, PSMB6, CLUH, GPN1, ATP6V1H, CTTN, RAD50, KIN, ACOT9, NFS1, L2HGDH, PWP1, MON2, COPS2, NFATC2IP, GRSF1, MCCC1, ALDH18A1, POFUT1, RPSA, COQ8A, SAP30, USO1, NOP56, MIF, GNE, WDR73, SRP14, POP1, POLRMT, NDUFAF7, DHX15, PTPN23, EIF2AK2, NDUFA10, SRSF11, RPS29, LARP4B, RPAP3, RPL18, CDC5L, ANXA6, DDX28, GIT1, SART3, FARSB, METTL17, EHD1, MBD3, SHOC2, NUDT21, PHF10, TIPRL, NUP42, PFKL, HNRNPAB, QTRT2, ETFB, RBM39, LPCAT1, MRPS5, TAF15, TLE3, HEATR1, PUS1, LSM14A, SNRNP200, MRPL49, PTK2, USP51, SRP54, NSUN2, GPI, ACSL3, CYFIP2, UMPS, PHKG2, ME1, POP7, PPIG, CLTA, PSMA5, SF3A3, SLIRP, TCF25, KIF11, PYCR1, ECHDC1, SEH1L, CIRBP, WDR45B, STRBP, EXOSC2, SEC16A, TMEM263, NIBAN2, ACADSB, MRPL46, CPSF6, SPAG9, SLC16A1, CYFIP1, PUM3, SNRPD2, OGDH, SRGAP1, RPS25, YWHAG, RMP64, VPS45, WARS1, HSD17B4, AP3S1, CFL1, MLF2, THOC2, UBA6, NDUFA9, TXNDC9, DDX39B, CC2D1A, PLK1, RPRD1A, ERCC6L, MDN1, RBM25, PBDC1, RIOX2, MTR, TBCD, PIK3R4, PTRH2, GART, CWF19L1, PRPSAP1, MRPL27, LSG1, LONP1, UBE2K, ZC3H4, DNAJC9, NCOR1, FAM76A, CKAP4, SNRPA1, RFC1, USP9X, SUZ12, SUB1, EXOC3, PANK4, SRSF3, SLC3A2, BRIX1, CARM1, PPP2R2A, HK2, DCAF7, ADPRS, MTCH1, TTC4, CCT3, DDX5, FKBP15, TEX10, GFPT1, ZRANB2, AP3M1, WASHC5, DHX38, YTHDC1, RPS12, AGL, PFDN2, DIP2C, DNAJC1, UGDH, HDAC1, STAU1, PARD3, PRDX2, PDCD2L, MED16, TRMT6, SFXN1, NOP2, BTAF1, PRPF40A, WDHD1, CKAP2L, CCT2, PDK3, CDC40, ESYT2, XRCC5, PPP1R12A, IPO5, GTF3C1, MRPL38, IK, HNRNPA2B1, RPL12, NF1, EHD4, RPL35, AHCY, BAG2, MACF1, SUCLG1, ZNF346, ACO2, WDR77, MRPL18, TBC1D9B, TMEM33, ZC3H18, EIF4G3, NFX1, RPS8, RPL6, RPP30, MAZ, GTF2E2, GYS1, PSPC1, IPO4, DHX40, RTCB, MKI67, PRKDC, SRPK1, FSCN1, ANKRD54, TRMT112, TRNT1, HAUS5, JUP, CEPT1, SELENOI, FAM91A1, PES1, PAPSS1, TUBGCP3, MID1, ATP5MK, AATF, DEK, CYC1, RPL9, GTF3C3, CCDC22, PDXDC1, PPIA, EDC3, BCKDK, ZNF487, IBA57, DDX47, RPN1, DNM2, NAE1, NAA25, DDX6, NDUFA12, SLC2A1, SLC25A3, XPO5, SKIC2, SEC23IP, TTC38, SF3B3, OXA1L, CNOT12, KRR1, OTUD6B, ARHGEF1, WDR82, PKN1, VCP, NCDN, SRSF6, PPP1CC, POLR2H, HSD17B7, PSMA1, IDE, HINT1, PLCG1, TRMT5, ARPC2, GSS, DHX33, ZNF326, RPS15, SUCLG2, RO60, SNRPC, PSMA3, ZNF598, TUBB, QKI, CEP78, DDX31, MTHFD1L, ATP5PO, FECH, PFN1, DRAP1, CPB1, DROSHA, FBXL18, DNAJC2, RUVBL1, STOML2, GDAP1, PAICS, POLR2A, PAK4, VPS53, PYGB, PRKCI, MRPL4, FAF2, COIL, RPL4, YME1L1, SRRM2, NIPSNAP1, ATP6AP2, DGCR8, CORO1B, ITCH, IDH3A, CKB, MRPL48, SF3B1, RCC2, HNRNPA0, DFFA, SCCPDH, IPO9, ALKBH5, NCKAP5, AK3, CHUK, CCDC59, LTA4H, TRIM27, LBR, MAP7D2, NCAPG2, SPOUT1, MMUT, LMF2, ABHD10, ATP1A1, CSNK2A2, SIN3A, SEMA4G, CDKAL1, YTHDF1, PPME1, ZC3H14, STEEP1, PARG, MRPL11, CTSD, HNRNPDL, NOB1, LARP1, SCAMP3, USP10, EML3, RNASEH2A, SF1, NTPCR, MRPS35, DHX57, NEK7, RPS7, PFKP, RIOK2, LARS2, DDX39A, MRPS2, RBBP7, GCDH, PLCB3, HM13, CEP55, ZFR, AP1M1, RBM4, PLAA, DNAH8, SNX27, GTF2F2, RPL7A, CCDC8, EPB41L3, RPL36, FDPS, CAMSAP2, MRPL37, IMPDH2, TYMS, HDIP1, ZNF593, DBR1, TRAPPC8, LYPLA1, HNRNPLL, RCN2, ALDH1B1, RIOK1, RPL3, NARS1, ZCCHC8, HNRNPL, TDRKH, PHF6, CDK5RAP1, DNPH1, RRBP1, GUF1, SMG8, ENO1, ESF1, HYOU1, GAPDH, TBL3, PCBP2, UBE4B, RNPS1, EIF2B4, CEP97, NOP9, TBK1, SACK1D, PABPN1, HAX1, COPE, WDR74, PDLIM5, CSDE1, TMCO1, DDX20, TLN1, TMPO, AKT1, RPS3, RRP15, NOC2L, SRPK2, AIFM1, YBX1, KNOP1, DNM1L, ATP6V1E1, PSMD13, RPL37A, MAP2K2, MLEC, TBC1D4, SSBP1, GAA, LRRFIP1, PDXP, WDR41, PHF8, KIF14, THAP11, CHERP, CPOX, RRM2, ECH1, NMNAT1, DYNLT1, IGF2BP3, CNOT1, STT3A, YWHAQ, RPL18A, C19orf84, SPC24, LRPPRC, CNP, EXOC1, MACROH2A1, XRN1, SURF4, NBN, ASCC3, ZGPAT, LAS1L, HACD3, SEC23B, LTV1, STK4, VAPB, GPAA1, MRPS11, FLNB, POLR3A, EGLN1, DCP1A, CAND1, GPS1, UTP3, NOA1, AFG2B, FLNA, SYNCRIP, MYO18A, SMC5, THOP1, STXBP2, BRCC3, PIGK, DLAT, COPA, MRPS23, FTSJ1, RARS1, RPLP2, ABI1, NEMF, NGLY1, MRPL22, ZNF574, AP1G1, P4HB, SNX1, KHDRBS1, TTLL12, UQCRQ, MMS19, SLTM, RPL5, SNRPD3, CPVL, CRNKL1, EEF1G, MPP1, UBA1, NAF1, TOE1, PCNA, SEC11A, DSP, KATNB1, AP2A1, HSPA5, THOC6, PRPF6, PDIA3, MRPS15, ZNF281, CIAO1, SSRP1, HECTD1, FDXR, PGRMC1, CMTR1, RBIS, STRIP1, HSPB1, PTPMT1, TRIM3, IKBIP, OGT, STAG2, NUFIP2, AAGAB, AAK1, FLAD1, DERA, HSPA4L, QRICH1, NUP107, SLIT2, AP2A2, EIF4G2, SLC25A22, OLA1, MARK3, EIF3F, ARHGEF2, CSTB, TRIP12, PDS5A, ZKSCAN8, CDC42BPB, HNRNPH2, TOMM20, ANKRD17, IKBKB, ETF1, CSE1L, PTK7, KPNA6, NSF, C1QBP, TSLIG2, TERF2IP, TBC1D23, RPS2, MAGT1, PSMD2, PRP4K, NSUN5, SAMHD1, HNRNPU, PPP2R2D, RAVER1, SGPL1, MRTO4, TJP2, CNN3, VPS33A, DCPH1, CCT8, CANX, DNM1, NUP155, VPS29, HEATR3, DENND6A, TFAM, TFIP11, CLINT1, MCM7, EIF3L, H1-4, ARGLU1, CTNNB1, PABPC4, FRG1, ACOT13, RPS14, GSK3B, AAMP, IFIT5, NUP88, CCT7, TAB1, GDI2, VPS4A, TCP1, CTR9, WRAP53, FEN1, ARL1, MPHOSPH6, NMT2, RBM34, ITPA, MT-CO2, EIF4A1, LSS, PPIH, EML2, SPTBN1, NPM3, PRDX6, SNRNP27, MRPL55, EPB41, RPL22L1, PFKM, GNL3L, NCAPD3, SNX9, COX6C, HECTD3, SCRIB, RPS18, SLC25A10, KATNAL2, SGO1, EARS2, ARCN1, DPM1, G6PD, PRR3, HSP90AA1, PGP, SEC24C, SLK, RAB3GAP2, WAPL, MRPL40, CLIC1, FAF1, PRRC2A, TRUB1, MELK, CUL4A, SSB, C8orf33, NAA10, IPO11, TMEM205, RRS1, DTYMK, MRPL1, PGAM5, TIMM44, POLR3E, MRPS9, EEF1A2, RPA1, FYTTD1, POLR3D, FXR1, CCT6A, NDUFS8, ATG4B, NCAPG, GANAB, MCM3, RPL7, DNAJB11, LUZP1, EZH2, EPB41L2, RPS4X, EIF2AK4, PRKCD, SUPT6H, KDM1A, TRMT10C, PSMD3, ZC3HAV1L, QNG1, EIF2A, PURB, BLVRA, PKM, PC, PFN2, PTCD3, UTP18, HERC5, XRCC1, CPSF3, CCNB1, DPYSL2, ATP6V1B2, UBE4A, BCAS2, RHOT1, EMC1, COASY, DIAPH1, BRAP, RPS24, UNC45A, SNX18, XRN2, INTS9, ATP5PD, UCHL5, WDR44, ZNF768, LTN1, ETFA, PURA, PRC1, LSM2, AAR2, HSPH1, CAPRIN1, PPFIA1, SRPRA, MCM5, YTHDC2, PRKRA, PTPN13, RAN, DPP3, PPP6R1, LRRC59, SEC61B, S100A10, APMAP, PGM1, AKAP8L, DARS1, AGPS, UBE2S, UPF1, DYNC1LI2, RNF40, MORC2, PPP2R1A, U2AF2, RAB14, GEMIN4, CPNE1, FBXO7, MDH1, LRCH2, VPS26B, AK2, GLYR1, RPL19, CPSF7, SART1, DICER1, HLA-A, EIF4E2, HNRNPA3, MCM4, MRPS27, MAPK3, KPNA2, METTL16, RRP1B, IMMT, RPL10A, MYO1E, VDAC1, RFC3, TP53, USP39, ABCB7, VIM, GTF3C2, GDF15, PRPF4, KIF4A, CACYBP, SKIC3, MRPS26, SPTBN2, ACO1, PPIL1, CTNND1, ROCK2, RPS19BP1, EXOC6, PSMB1, CDKN2A, HADHB, PSMB3, ZBTB21, RRP8, UBE3A, GNA13, DPP9, DIS3L2, PGD, EFTUD2, TXLNA, BCAP31, PSMC4, C1D, WDR70, ATP5ME, CHD1L, RPL15, CDC37, PTOV1, EIF3E, ABCD3, MYEF2, EMD, SF3B6, RBM17, ACIN1, BCCIP, PSME4, RNH1, CSNK1D, ASMTL, ARL6IP4, DDX50, GNB1L, DYNC2I1, ATP5F1A, RNASEH2B, TBCB, HNRNPM, EIF3H, SFSWAP, DUSP3, YWHAE, UBAP2, KLHDC4, PINX1, ANKRD28, REPS1, SFPQ, PDS5B, NUCLEOLIN, DHX8, ERAL1, TOP3B, CIAO2B, RRP12, IRS4, CDC73, HSP90AB1, SRSF5, HIBADH, EXOSC5, SLC7A5, ATG16L1, AIMP1, POLD1, WDR36, UBE2O, PSMF1, CCT5, MRPS22, NUBPL, DHX9, DYNC1I2, PLOD2, MRPL16, MTHFD2, DDX51, NTMT1, TCAF1, EDC4, TSN, TUBA4A, UPF2, NAMPT, NSDHL, GDI1, TP53RK, RBX1, CARS2, RPL29, ISY1, ERLIN2, STK10, CNIH4, PNO1, NDRG3, MAP1S, SEC22B, CA2, NUBP2, SLC35E1, STAT1, COX7A2, AK1, TRRAP, CBX3, NPEPPS, YWHAH, MSH3, OSGEP, TRIM25, WDR18, TWF2, AGAP3, GTF2B, TRIP10, BPNT1, SCO1, DNAJA1, YARS1, TJP1, SNX5, ELOA, NRDC, KIF20B, BUB1B, ATP5F1B, TRMT2A, BCS1L, PSMC6, SRSF1, UCHL3, SDHB, NTHL1, RPUSD3, OSBPL11, C1orf122, GPD2, RPS5, KARS1, PREPL, MSI1, MSH6, ATP6V1A, DSG2, RPL22, WDR1, MAK16, CPNE3, NXF1, TSLIG3B, HAT1, IGF2R, APEX1, RBM8A, GMPPA, NUP160, GOLGA2, STRAP, HMGB2, NONO, FASTKD4, PAFAH1B1, ZNF629, CEP170, NXN, LRRFIP2, GMPPB, GTSE1, PSMD10, RNPEP, AK4, MIPEP, DNAJC19, RPL27A, NUP54, ABCB10, WDR3, SEC63, MRPL47, RUFY1, SMNDC1, ILF2, MPHOSPH10, CBS, LMNA, METTL13, VAT1, HSPA9, FUBP1, CKAP5, SNRPA, RNF10, VRK1, TXN, RSBN1, ZNF592, EIF2B3, TUBB4B, EIF4A3, SRSF10, CS, RFC5, EIF3A, UBE3C, NEK9, COPS7A, PSMA2, NUP214, HSPA14, PHGDH, GKAP1, GSR, SRSF9, RPS3A, GMDS, CCDC124, MRI1, EIF4A2, CCDC137, RIC8A, PRMT1, HSDL2, SRSF4, KNTC1, SERBP1, HSPD1, MAP7D1, MED1, ACSF3, H1-2, VDAC2, MTHFD1, MYH14, MEPCE, SUGT1, PAFAH1B3, DNAAF5, PDCD6IP, P4HA2, MORF4L2, DDX21, CHD4, CAMK2D, MAD1L1, C2CD5, GFM1, ZFC3H1, AP1B1, ZNF622, HEXIM1, PRPSAP2, AASS, ENOPH1, USP42, MFN2, UIMC1, DDX1, HNRNPF, MRPL19, SEC24B, AARS1, NDUFS1, PWP2, CDK5, OBI1, CSNK1A1, AASDHPPT, CHD8, ERH, IDH2, TOMM22, HS2ST1, MOV10, BCLAF1, PRPF38B, MRPS7, TRAPPC4, TRIR, CAPN2, PAPSS2, UCK2, UGP2, RPL38, SNX2, EIF2B2, PABPC1, RSU1, TFG, PRKRIP1, TBC1D10B, USP14, NDUFS7, UPF3B, KTN1, QPRT, NUP153, THOC3, HDAC2, IFRD1, SCAF4, NOP16, PRKAR2A, EIF3M, EXOC4, OSBP, RSBN1L, LEMD2, PLS3, UGGT1, WDR11, SPATS2L, TADA3, HARS2, TRIM26, PI4KB, DDX54, NOC3L, PPP6R2, PELP1, SLC25A5, POLR2B, CTPS2, CHTOP, RPP25L, SMCHD1, PDLIM7, LMNB1, DYNC2H1, NUSAP1, MRPS33, ABRAXAS2, NOL12, COPS3, NAA38, CLPX, MTCH2, MRPL23, CAPZB, SDAD1, TPT1, MYO1B, FARS2, MSTO1, AHSA1, ERCC6, ATR, TUBB4A, KPNA1, DOCK7, KLC2, CCAR2, TUBB2A, PSMD6, EIF4E, FERMT2, APEH, GFPT2, HNRNPK, GTPBP10, TSFM, DDX18, COMMD4, RPL30, RPS28, COPB2, MYG1, RBM22, TRA2B, ILF3, CUL4B, HIP1R, LRRC40, CUL5, IFT46, EIF2S2, ANKFY1, PATL1, RBM15B, RPP38, HLA-B, HOOK1, LAMTOR1, ZW10, CLASP1, RALY, NACA, EEFSEC, RTCA, SRM, DDX46, CORO1C, NKAPD1, TECR, PRPF31, DHX34, GIGYF2, ASNS, RPS21, ALDOA, RBBP6, ACACA, MCM6, NUMB, RRP1, PFAS, PUF60, RPL32, MRPS25, TOP1, EML4, BIRC6, GPATCH11, OGA, LARP7, SRPRB, PCK2, PSMB4, MAP3K20, CDC20, STAT3, WDR26, IARS2, NSUN4, RBM23, POLD3, YWHAZ, GINS3, VAPA, FSAF1, PGM3, UCHL1, HARS1, ME2, FLII, SHMT2, STUB1, THUMPD1, UFM1, SPCS3, PSMC1, PDE12, HSPA6, LIG3, PNP, DENND4C, RANBP1, MCCC2, HDGF, GLOD4, CACNA1A, MYO1C, LSM1, RPS13, TSG101, DRG1, PRIM1, RPL14, SND1, FHL1, CDK2, FHOD1, MOGS, PDK1, RPL37, PMPCA, DDX23, GRWD1, SRP19, NUDT16, SEC23A, RPS20, SMC3, AQR, ABCE1, SPCS2, NCAPD2, ACTR3, FMR1, PELO, NOP14, RAE1, RPAP1, TRAPPC11, ARHGAP1, MORF4L1, MPI, MAGED2, P4HA1, AAAS, PIGS, SARNP, SKP1, HMGB1, AKAP8, SERPINB6, MARK2, KPNB1, IGBP1, TM9SF3, RNF14, PAK2, PSMC2, SBF1, PREP, NOM1, DLGAP5, MAT2B, AKAP17A, CSK, MCMBP, ATP5MG, NDUFA13, RPLP1, ATP5PB, DNAJA3, SETD3, NSMCE4A, HELLS, KIF3A, NHLRC2, MEN1, XPOT, GET4, EIF4H, NIP7, VPS33B, NIFK, CDK9, CCAR1, ACTBL2, PSMD11, DNAJA2, NELFA, PSMA4, PHAX, IL17F, DDOST, CNGB3, GAR1, CAAP1, ASPH, PTPN11, DIS3, GID8, NELFE, ZC3H11A, FAU, AMOT, ARMCX3, MDH2, OTUB1, XPNPEP1, PPP4R3A, TRAFD1, TWF1, FUBP3, G3BP2, TRIM28, NKRF, DHX36, PRR14L, PRIM2, SLC25A11, DECR1, RPL23A, INTS13, YWHAB, STK3, BTF3, GBF1, MRPL53, HDHD2, ANKHD1, NHP2, PLOD1, DYNC1H1, RPS19, MTDH, ATP1B3, UBR4, DDX55, ABCC11, ESPL1, RPP40, PLRG1, NAT10, AFG2A, AURKA, H1-10, TRMT1L, AP1S2, FBL, UBE2Z, CPSF2, TRMT1, PDHB, BSG, MBNL1, RPL27, EEF2, FUS, TXNDC5, CDC7, UFL1, LSM12, TSLIG3A, RPL10, NGDN, MCM10, RPS6, NMD3, MRPL39, RTRAF, ALDOC, CHD1, DTD1, BBX, IGHMBP2, RCN1, ATIC, PPP2R5D, STAT5B, ARPC3, FAM32A, NCLN, DNAJC7, MRPL44, SSR1, PKN3, CLPB, SERPINH1, NMT1, TPR, NCAPH, SUGP2, SPTAN1, ZCCHC3, DDX17, NANS, TOP3A, ACTR1A, NAP1L1, EIF2D, MATR3, MRPL3, EIF3G, RPLP0, MRPS10, SKIC8, FOCAD, CMBL, NDUFB4, PREB, LUC7L3, TPM3, SMG1, SUPT5H, PYGL, GAK, DDX49, AGTRAP, KIF2C, SLC25A24, GTF3C5, MYBBP1A, AP3D1, NOP58, PLEC, ZNF638, ROCK1, ZC3H8, PIH1D1, RNPC3, CWC27, U2AF1, SRRT, UTP25, HNRNPC, BLM, DNAJC13, FTSJ3, KDM3A, RNF213, HPRT1, PARP1, SMARCAD1, SNIP1, EIF3B, RPN2, ANLN, EXOSC3, ADAR, RPL31, DDB1, RPL35A, LDHB, UQCRC2, OXR1, SNAPIN, ARHGEF12, ELOC, SLC25A6, RPA2, PPIL3, SNX6, RRM1, PPM1G, TIMM13, ATXN2, MRE11, NNT, MTAP, DDX41, ARRB2, VDAC3, HDDC2, STRN, APRT, AUP1, MRPS6, CAP1, GAPVD1, RECQL, DDX42, PSMA7, RPS23, PCF11, PCCA, ALDH16A1, CPS1, SARS2, WBP11, FASTKD5, USP7, EPRS1, ZNF207, AFF2, GSTP1, MRPS34, BOP1, KYAT3, CUL3, UBXN1, DARS2, MPG, PRPF8, KRI1, RPS27L, ECT2, ACTR2, KDM1B, SRRM1, ARF4, G3BP1, EEF1B2, SMC2, MTA2, GATAD2A, SURF6, POLA1, PLOD3, EXOSC10, CHLSN, RPS27, ADSL, HNRNPH1, CDK13, HDHD5, ABCB11, MRPL58, RBMX2, LYAR, GZF1, HSPA4, DNTTIP2, H1-0, NSMCE3, ZMPSTE24, MSI2, RPS6KA1, GRPEL1, VPS26A, REPIN1, ACTN4, EIF4G1, GTPBP6, TIMM50, RPL23, DCAKD, DDX24, CHD3, ELAC2, PYCR2, MYH10, HLTF, PSMG3, MTPAP, STXBP3, CLTB, POR, ZC3H15, DLG3, NUP93, PPIL2, NUDT19, PNMA8A, SRSF2, EXOSC4, VPS16, RBM27, RABL6, NOL9, STIP1, NPM1, NEFM, TOR1AIP1, TFB1M, ERI1, MRPL15, MAP1B, EPB41L5, TUBB2B, NFXL1, TMEM14C, GOT2, GRB2, ANKZF1, TMEM214, LUC7L2, AGK, SCO2, UTP14A, IDH1, LIN28B, CLNS1A, PGM2, CMAS, RBM26, IFT54, TBL2, HSD17B10, PNN, RANBP2, DNAJC10, ERP44, GNAI2, LUC7L, GNL1, SMC6, HINT2, SPTLC1, RBM42, VPS35, ACADVL, FCF1, OAT, RAD21, SNRPE, CUL2, METAP2, ACTN1, LARP4, TUFM, RNF8, RPS17, IPO8, CCDC47, GLS, BAIAP2L1, FAM120A, CDK12, MYL6, BABAM2, HSPA8, SCFD1, AHNAK2, MCAT, CGGBP1, RPTOR, HAUS8, SF3A1, ADRM1, KHSRP, PCMT1, FBXO3, PIK3C2A, MRPL24, RPF2, LARS1, ANXA5, H1-3, PSME3, CTH, KCTD12, UBR5, ELP1, H4C1, DDX10, GSTK1, PPP1CB, COPG2, DCP1B, MRPS31, RPS16, SNRPB2, NOSIP, ATP2A2, CCDC12, EMG1, TIGAR, OXSR1, TRIM33, ACAT1, LANCL1, GPHN, TARBP1, TBCE, TAGLN2, SEC24A, MAP4K4, YTHDF3, MAPKAPK2, ACAD11, PRPS2, FKBP4, TUBB3, RPA3, ORC4, FXR2, APOBEC3C, UBA2, MRM3, PSMB2, CPT1A, NCBP1, TXLNG, NDUFA5, POLDIP3, WDR91, HCFC1, RSL1D1, DYNLL1, DNAH6, SLC1A5, GEMIN7, API5, HUWE1, IDH3B, ATXN10, BYSL, LRP4, NDRG1, NAP1L4, RSRC2, CYB5R1, METTL25, ADSS2, PDIA4, DDX27, PHB1, NECAP2, SSR4, CTNNA1, DHX29, SF3B2, NT5DC2, USP16, TMA16, ARPC1B, SNRPF, TSPYL1, EXOC2, NT5DC1, PMVK, CPSF1, KIF2A, COG1, PSMD4, SLC25A1, PA2G4, TARBP2, ADH5, EIF3I, TTC28, AARS2, SSR3, CRTAP, AFDN, WNK1, RSL24D1, PSMD1, TRIP13, CMSS1, ZNF687

Column: 41467_2021_24298_MOESM3_ESM.xlsx-Supplementary_Figure_2b-2-Unnamed_6
Genes (1288): ATP5PD, ZC3HAV1L, LARS1, SUPT16H, RFC1, NOL9, PREB, SDHA, FEN1, TUBB2A, PSMA6, KIF1A, NDUFA13, CSNK2A2, RTCA, MRPS11, UBA6, GTF3C4, TOP2A, TCEA1, HDAC2, AFG3L2, IMPDH2, RPL27A, MRPL15, EARS2, PRPF19, DDX23, SDAD1, RFC5, DIMT1, AKAP17A, MCM6, HNRNPA0, CKAP4, KIF2A, DHX9, SRBD1, CPOX, RPL24, CBS, HADHA, TOR1AIP1, CRTAP, CLNS1A, HNRNPF, DHX37, PRMT5, STAU1, TBC1D15, LBR, DDB1, HPRT1, AKAP8L, ZNF512, NOC3L, PHF6, ATP5PB, PKN2, PDHA1, MYBBP1A, ABRAXAS2, CHTOP, FARSA, MRPS5, UBE3A, RBBP4, PSMB2, APEH, CDK12, TSLIG3A, PDXP, SCRIB, ZNF281, NOP16, SMARCAD1, ACSL3, KIF11, VCP, ANXA6, MYL6, RPL6, C8orf33, GSTO1, SRRM1, IDH3G, BCAS2, RPS13, TWF2, GOT2, SHOC2, PARP1, CCDC86, SRP68, KIF5B, ALYREF, HSD17B12, FTSJ3, DRG1, MAT2B, DDOST, NONO, SRM, U2AF2, ATP1A1, PKN1, CDK2, SNRPC, ACTN1, HSD17B4, PTPN11, DIAPH1, HSPA14, GALK1, SERPINH1, FXR2, CLTA, TAGLN2, NDUFA8, ATP2A2, DDAH1, ESYT2, FSCN1, ALDH3A2, MRPL38, ZBTB11, DPM1, OTUD4, CTPS2, AIFM1, MCMBP, SRP72, DIS3, SLC25A1, SPTBN1, TBC1D4, SHMT2, DCP1A, SF3B2, FASN, EXOSC7, GART, TOMM22, AK4, TRMT10C, EIF2AK2, NAA10, RPL12, RPS15, ZFR, NHLRC2, CCT2, MBD3, RIOK2, H1-10, NRDC, EIF3E, ME2, RTCB, TBL2, KNOP1, TOMM70, TAF15, ZNF207, EXOSC6, WDHD1, CCDC137, EEF1G, GRWD1, ZC3H4, SLC25A24, IPO4, SLBP, TTC4, TXN, TFB1M, XPOT, ATP6V1A, PSMD2, KPNB1, PMPCB, MTCH2, CYFIP2, ATP1B3, UBAP2L, FARSB, HSPA6, SLC25A10, RCC2, WDR70, RPS12, PSMC3, PTCD3, PCBP1, CPSF6, NEK7, DLST, HMMR, POLDIP2, C11orf98, MAPK3, HEXIM1, WDR1, TRA2A, SSB, ADSS2, HSP90AB1, RBM42, TRIM25, TFAM, ESF1, STIP1, BRIX1, BYSL, CSNK1A1, USP51, EIF2B4, PLS3, AP3S1, NT5DC2, HDHD5, PSMD10, PRPS2, RBM28, HYOU1, LDHA, METAP2, MATR3, NTPCR, HNRNPD, VPS4A, VDAC3, FDPS, MKI67, TRIM28, PYGL, DDX47, SUCLG1, STAT1, TFRC, HAUS6, NDUFB4, GNL3, ZCCHC8, UPF2, PFAS, CHERP, TMPO, RPL3, VPS35, LLGL1, MCM4, MYO6, YWHAB, ADPRS, TIGAR, VPS45, HK2, MAP7, RPL4, RPS11, COPA, RPL32, RTRAF, LUC7L3, CDK9, DRG2, COX5B, CYC1, COPG1, ATP5PO, UMPS, XAB2, PYCR2, SRSF9, ACAT1, TSR1, PSMC5, SETD3, ASPH, PRKRA, EIF4A1, SON, RPF2, CUL2, EEFSEC, LSM12, MCM7, G6PD, CHCHD3, CLINT1, CHEK1, UGP2, HNRNPDL, MAPK1, PABPC1, CYFIP1, TRIP13, YBX3, RPS16, MRPL40, CTNND1, TUBB4A, ACACA, SNW1, PRDX2, PRRC2A, KDM3A, TRMT1, SND1, ATP6V1B2, ENO1, RPL28, MRPS22, SRPRB, NACA, PSMA2, RPS25, TSLIG3B, PABPC4, EIF4A2, MAP4, CFL1, SNRPD1, TMCO1, ARHGAP17, ZNF326, RPA1, MRPS27, RPL11, USP39, G3BP1, BCLAF1, ATAD3A, S100A10, IQGAP1, HNRNPR, DNAJC2, SMC4, ILF2, EEF1B2, LRRC59, AP1M1, RPL9, HSD17B10, ELOB, DARS1, AFG2A, CARM1, MRPS31, HDAC1, LSM3, RPS23, GANAB, TCP1, GPATCH4, BTF3, SNRPD3, TCERG1, NOB1, NUP107, RPL23, SRSF4, SCFD1, CAPZA2, EEF1A2, IARS2, DDX5, AP3M1, YTHDF2, FBL, SLX9, GSPT1, FUS, ZC3H11A, THUMPD1, ILF3, CLUH, RBBP6, NPM3, TIMM50, GEMIN5, PRKCI, MOV10, EHD4, AFDN, SNRPF, DHX40, NPEPPS, HNRNPL, RPS21, SAP30, HBS1L, LUC7L, ABT1, PSMA4, ANKZF1, RPS7, AQR, YTHDF1, DCAF7, PTOV1, SFPQ, CCT5, RRP1B, EIF3A, PHACTR4, SAMHD1, DNAJC9, DDX27, ABCB10, HDHD2, USP7, ACADM, PGM1, RBM14, QKI, DDX10, LRRC47, RPS8, CCT6A, CAND1, TUBA1A, FAM120A, DPP3, APMAP, EIF6, EHD1, P4HB, SRSF2, RPL36, PABPN1, PIH1D1, HADHB, GTSE1, PRC1, CTPS1, CCT3, SRP14, RPS18, WARS1, STAU2, GTPBP1, USP24, MAT2A, SERPINB6, NARS1, MTHFD1L, MRPL55, NVL, DNAJC21, UPF1, ALKBH5, ABCF1, RPL19, MORF4L2, SRSF6, RPS3A, PITRM1, TCOF1, UNC45A, PSMD11, LUZP1, PLOD1, STEEP1, CANX, IDE, AIMP2, ARHGEF2, GTF3C1, TRMT1L, PHF8, XRCC6, ATP5MG, GOT1, USP9X, COASY, TARS2, GTF2I, LTV1, PSAT1, TBCB, AIMP1, MTDH, RALY, ZNF622, NNT, RPRD1A, NUP155, NKRF, ZC3H15, USO1, MAP1S, EPRS1, POLR1G, CHAF1B, FXR1, YTHDC2, RRP12, XPO1, PWP1, CDK5, FUBP3, ALDOC, NDUFS2, UTP18, UBE2O, UFL1, DNAJC7, RBM27, TWF1, CAPRIN1, WDR45B, NDUFS8, CUL4B, SUB1, RPL35A, IPO7, AP2M1, SSR4, DHX57, RPL7A, RBM25, GCN1, PA2G4, SPATS2, DEK, AARS2, GTF3C5, ZNF768, SNRPD2, POLR1C, CMAS, ZC3HAV1, GTF2B, MRPS33, PFKM, DERA, TOE1, DNAJA2, SARS2, RPL23A, MAGED2, DGCR8, ARCN1, HNRNPUL1, ITPA, SMARCA5, WNK1, STT3A, PPM1F, COQ8A, DDX46, COPB2, NCBP1, SNRPB2, SIN3A, EIF3F, SF3B6, TLE3, CPVL, PSMA1, EBNA1BP2, ARPC3, EEF2, PUF60, WDR55, GATAD2B, ACTR1A, SRPK2, GNL3L, PRPF38B, SFXN1, ATXN2L, SRSF3, ARL6IP4, SUPT6H, PPP5C, SLC3A2, HELLS, MAP2K2, FDXR, RPP38, RPS19BP1, SART1, PFN1, ISY1, MRPS18B, SUCLA2, PCNA, PSMA5, SRRT, ACTR1B, SLC25A5, PPM1G, SF3B4, RBM33, SSBP1, SMC3, HACD3, NHP2, DCPH1, RPL8, NELFA, DSP, TCAF1, PPP1CA, HSPH1, MAP7D1, RACK1, SYNCRIP, MRPS26, BSG, TPP2, RBM10, PSMB5, STXBP3, NOP58, ABHD14B, ESYT1, SLK, IPO9, STAT3, SEC23B, MSH2, RPS3, ADD1, MOGS, AASDHPPT, EIF2S2, DHX15, ZC3H18, RPL31, PC, MAP2K1, TEX10, PHB1, CDC5L, RNPS1, KDM1A, IGF2BP1, GCDH, RPL22, U2AF1, DHX30, NCAPD2, PRP4K, MEPCE, ALDOA, HARS1, PRPF3, DNAJA3, PRPF8, CDC73, RUVBL1, RPS4X, YBX1, UBA1, SRPRA, CLPB, STRAP, SART3, UQCRC2, LARP4B, RPL38, NOM1, MRPS7, FLNA, KTN1, CMTR1, AAR2, RACGAP1, GFPT1, TCF25, MIF, NOP56, DDX39B, MRM3, ROCK2, MSH6, RPS24, LIN28B, EPB41, FIP1L1, CDC7, RSRC2, SLC25A3, TRAP1, RARS1, H4C1, EFTUD2, HNRNPU, AP1B1, SUGT1, HK1, GDI2, CCT8, XRN2, PSMC2, EWSR1, DARS2, ATP5F1C, RPS29, CKAP2, GMPS, TOP1, METTL16, PPME1, EEF1D, MCM10, NDUFS3, NUDT21, G3BP2, RPS2, MRPL27, SNRPA1, NAA25, SRSF5, SLC25A13, CEP170, DNAJC10, PRRC2C, THOC2, USP10, DDX54, RPL13, EDC3, NMT1, COPB1, CC2D1A, GDI1, SMU1, LARP1, HP1BP3, RANGAP1, RBMX2, IDH3A, CALU, RPL18A, CLASP1, PSMD12, CSK, RUVBL2, EGLN1, FAF2, PGM3, RRM1, GOLGA2, RPL10, FH, KIF2C, SNAPIN, CDK4, GPI, PPIL4, ZNF593, HNRNPAB, RPL18, RPL34, EIF3L, MPP2, FLII, RPL7, RPS19, RBM39, PRDX6, SF1, ELOC, DNM1L, PREP, RPL29, PSMA3, HAUS8, ACLY, GSK3B, HSPB1, DDX24, WBP11, LDHB, KPNA2, UGGT1, AP3D1, TUBB, PGM2, DDX39A, FKBP8, RO60, ACO1, RRS1, ELAVL1, SPTY2D1, DDX31, CSE1L, IGF2BP2, MYEF2, HSPA4L, DDX20, ELP3, PAICS, GFM1, PAFAH1B3, EXOSC9, SEC31A, POLDIP3, KHDRBS1, ATXN10, PRKDC, NCKAP1, CLTC, KIFC1, PGP, RNF168, TMA16, NCAPG, LRPPRC, CAD, PMPCA, SMC1A, RPA2, H1-4, SF3B3, DKC1, IDH2, MRI1, TMEM214, TMEM263, P4HA1, RPS6KA1, NOP2, GTPBP4, HSPA5, PRPF40A, RPLP2, CCT4, PURB, SNRNP200, POLR2B, CLPX, RBBP7, MPI, STK4, TSLIG2, LRRC40, CLASP2, EXOSC10, BBX, PNO1, HSPA8, HNRNPM, HLA-A, PCBP2, DLD, CHLSN, THRAP3, NDUFS1, VARS1, RPP30, GAPVD1, RBM34, GPATCH11, RPS15A, BABAM2, NUFIP2, PPP2R1A, PSMD14, HUWE1, QRICH1, POR, ATP5F1A, CACTIN, TUFM, DHX16, TARS1, NUSAP1, PGD, VAPA, RNPEP, MDN1, EIF5B, EXOSC2, SERBP1, OLA1, LAS1L, NAMPT, TLN1, BAG2, LARP4, ATIC, DNAJB11, SRPK1, DNMT1, ACTR2, RRBP1, ERO1A, LTA4H, IMMT, SLIRP, PDS5A, DDX21, RPN1, GMPPA, MRTO4, PGAM5, RUFY1, BUB3, ACAA2, MDH1, MCM3, RPS28, NUCLEOLIN, DYNLL1, CTTN, ZGPAT, PNP, MRPS9, KARS1, TP53RK, CIRBP, DNAJB1, SNRPE, H1-0, ASNS, PGLS, HCFC1, HNRNPA3, RPL21, GTF2F2, MTHFD1, GET4, ILK, CYB5R3, CORO1C, VIM, ATP5F1B, ERH, ADAR, SEC24C, RPLP0, HSPA9, LYAR, RPL14, IARS1, NGLY1, RPL35, CMSS1, PRIM2, CTR9, PCK2, RPS17, TBCD, RPL5, KRR1, MRPL11, DECR1, HSPA4, RPN2, ACO2, TPT1, EXOSC4, RPL10A, PSMC1, PPWD1, ZNF598, MRPS34, HMGB1, SEC11A, PRPF6, GZF1, CAPZB, NAP1L4, EIF3H, DNAJA1, ECHS1, PDCD6IP, PRPF4, SUCLG2, HADH, GTF3C2, DHX8, UBAP2, OAT, SNRNP70, LARP7, YARS1, PES1, DOCK7, MRE11, GATAD2A, ATXN2, STT3B, XRCC5, ERAL1, TUBB4B, PSMB1, TTLL12, COPZ1, IPO5, WDR26, PURA, NCAPH, UBA2, ACTN4, PKM, SLC25A11, CKAP5, PHGDH, TP53, SLC25A6, NAE1, MAPRE2, SF3B1, PDIA3, GSTP1, IGF2R, NAT10, KCTD12, PDHB, SRRM2, MRPL48, AGTRAP, CAPZA1, NPM1, CLIC1, DDX17, EIF3G, GTF2F1, PDIA4, POLR3B, EPB41L5, RRP8, DDX55, KLC1, MPHOSPH10, PPP1CC, PYM1, PTBP1, ZNF24, LONP1, DNAH8, DDX18, EMD, RCN2, AHSA1, SUGP2, CSTF1, TIMM44, PSMC6, PSMA7, SBNO1, COPE, NAP1L1, NSUN2, RBM4, SMC2, SRSF11, ABCE1, PFKP, IPO8, KRI1, SSRP1, HAX1, RPL30, PSMD1, TRA2B, PSMD3, PGRMC1, UTP14A, CHD4, HNRNPA2B1, ALDH18A1, HDDC2, MRPS15, TAB1, ABCF2, DHX36, PPIA, PRDX1, FAU, EIF4A3, POLR3E, ROCK1, CFAP20, RPS27, AARS1, ERCC6L, CSDE1, STUB1, ADSL, NIFK, GAPDH, C1QBP, H1-3, HSP90B1, CACYBP, IRS4, RPL37A, DNM2, POFUT1, RPS9, PFKL, OTUB1, CUL3, GRSF1, MT-CO2, NOP14, EML4, RAE1, EIF2S1, SRSF7, STOML2, EIF3B, NAA15, LSM14B, ARF4, DDX52, NCLN, SFSWAP, DHX29, PPIH, PNN, NXF1, AGK, RBM26, MRPS25, PSMB4, CNOT1, VDAC2, PPP2R2A, SNRPA, DHX38, CCDC47, RPS6KA3, AGPS, U2SURP, PDE12, HSPD1, YWHAE, DTYMK, THAP11, CNP, CAPN1, SLC16A1, IGF2BP3, RPL27, SPTLC1, NUP93, EIF4G1, PLRG1, ALDH1B1, HDLBP, VPS26A, C1orf35, UFM1, DYNC1I2, ELOA, DNTTIP2, CPSF7, RNH1, MPG, TPI1, SNX27, POP1, SRP54, EIF3D, SEC23A, IK, ACTR3, RPS14, SUPT5H, LRRFIP1, UBTF, AP1G1, KHSRP, RPSA, MCM2, MTA2, PDIA6, ZW10, CKB, CCNT1, FMR1, RPL15, GLOD4, PSMB3, PSMC4, KPNA6, NUP133, MMS19, PSMF1, DDX1, DAP3, UQCRC1, EIF3I, TRMT112, HNRNPH1, PATL1, AP3B1, PHPT1, WDR5, XRN1, PGK1, ZNF629, LARS2, MARK2, PRKCD, PDK3, AP2A1, RAN, BPNT1, RRP15, AHCY, KIN, CRNKL1, DDX50, UQCRQ, RPS20, RRM2, ANKRD17, EIF2A, DDX19A, MTREX, MRPS28, RRP1, RFC2, H1-2, WDR6, DYNC1H1, RPS6, HNRNPC, NOP53, YWHAZ, AGAP3, LSM14A, RANBP9, CCDC124, PYCR1, NDUFA9, LSM4, NLN, RCN1, SREK1, NELFE, DDX41, CDKN2A, MRPL46, PCMT1, PAFAH1B1, UPF3B, UCHL3, LUC7L2, COPG2, NUDC, NANS, NDRG1, PRPF31, RIOX2, MCM5, IDH3B, TUBB6, DDX6, RSU1, SRSF1, NEK9, TFIP11, PTPN1, GNL1, RBM17, PHB2, FRG1, AAMP, CCT7, TUBB2B, RSBN1L, ETF1, AMOT, UBE2Z, RSL1D1, HSP90AA1, PPIB, NSF, GNL2, EMC1, RPS5, HNRNPK, CAPN2, NOP9, CPNE3, RBM3

Column: 41467_2021_24298_MOESM3_ESM.xlsx-Supplementary_Figure_2b-3-Unnamed_6
Genes (13): CAP1, USP11, ABHD10, RNF8, ZNF787, RBM22, MRPL14, MDC1, CTH, LANCL1, PLCG1, SDHB, MMUT
